Paper: PMC10513085
Source: Rummagene, which extracts columns of genes from supplementary tables. Genes are given as human symbols even where the study used another organism, and not in the table's order.

Column: Table_1.xlsx-table_S2-Unnamed_1
Caption: Click here for additional data file
Genes (238): AMPD3 NME7 ADAMTS6 DONSON EIF3M ZNF649 CD163 XPNPEP1 LRP2 L3MBTL4 CCDC25 TNC CSRNP3 FAM229B ZNF555 FBXO32 PCSK5 TLR5 ESRRG BRD2 MAP6D1 GTPBP3 LHFPL2 ENSA SYT12 RARRES1 GDPD3 KDM1B C1QC YIPF2 PBX2 ZBTB39 BNC2 TOR4A SKA2 RNF13 CHMP3 YBX3 OGT USP35 ALG8 CAMK2N1 C1orf52 PIPOX TMED8 PGM1 SIRT4 HLA-DPA1 TRMU MAP3K13 UBE4B LTAP1 GUF1 FOS PPP1R9B RBM19 FGF7 STAT4 CD6 CHAC2 OSMR EIF3H LPCAT3 NPAS3 IRF2 ULK2 TRAP1 PRPF6 KIF3B MAPK12 ATP5MF ZC3H14 CPEB2 PKP2 UTP14A MRFAP1 RABEP1 CEP76 ZNF358 THAP5 PDIA5 PLD1 RBM17 SGCB ZNF35 NDRG3 KANK2 UBE3A GRIPAP1 CPNE3 VILL THAP3 ATP11A WAPL LMX1A NNT ARL4A PDCD6 KHK ZNF503 REEP5 UBE2J1 OGG1 WDR55 MAMDC2 ACAA2 PTPN12 HSPG2 ZC3H7B FANCL LZIC MRO KLHDC1 L3MBTL3 ALG5 PPCDC ZSCAN2 APBB1 SLC37A2 SSH1 ZNF566 RTL8A GOLGA7 TTL ARHGAP32 TTC1 PNPO ALS2CL SERPINA1 RPL23A SNRPB PLEKHH2 ALS2 IFI27L2 SLC25A34 EPB42 SLC26A1 AUTS2 DBF4 ME2 IPO7 BCL7B BRICD5 HHAT CCND3 RSAD1 TUBG1 SERHL2 PRORP UBE2QL1 PHYH TP53 MTA2 TIA1 ASAH1 UNG SYF2 CAV2 RDX ARHGAP10 ATG13 ARHGAP12 PPP1R16A PLCD1 MPDU1 TSPAN7 LUC7L3 FJX1 DENR NPC2 MYO9A VWA5A MMUT CACYBP MTMR3 LRRC51 RSRP1 CXCL14 SIX4 EFNB1 PPP1R35 DLG1 LRCH3 TMEM260 SLC27A2 ATL1 PPP1R21 CNKSR2 TACSTD2 SBDS TAPT1 PGGHG LPIN1 CEP164 UBA1 DNASE2 TTF2 RIMS3 PDZD8 NAB2 RAPSN MAPK11 RBIS NUCB2 SERPINA6 ELOA ARPC5 ZMAT2 GLA SULT1A1 DNM1L HCFC1R1 NAE1 ZSCAN5A SHQ1 C3orf80 ANKFY1 GSKIP TSPAN15 TMEM117 PI4KB TTC9C DTNA TNPO2 CNOT3 DSG2 GNG2 KLHDC3 FOXN2 USP11 TMED9 UAP1L1 NCKAP5L GTF2F1 PSMA7 TLR2 ARHGEF28 TALDO1

Column: Table_1.xlsx-table_S2-Unnamed_2
Caption: Click here for additional data file
Genes (239): VILL ZNF566 MPDU1 GTF2F1 TTL NAE1 SLC37A2 SIX4 PLCD1 DBF4 CEP164 KANK2 ELOA DNASE2 PHYH LUC7L3 BRICD5 PRPF6 YBX3 TOR4A PPP1R35 ARL4A DONSON UNG SLC26A1 L3MBTL3 RBM19 SERPINA1 ZNF35 CHMP3 TACSTD2 PKP2 ALG8 RSAD1 MYO9A TTC1 CNOT3 CD6 SLC25A34 PDCD6 ENSA ZNF555 CCDC25 KHK RBM17 SERHL2 CSRNP3 WDR55 APBB1 TLR5 PI4KB LPCAT3 SLC27A2 ASAH1 PNPO RTL8A RABEP1 CAV2 SULT1A1 YIPF2 THAP3 NAB2 IPO7 TMEM117 HLA-DPA1 TALDO1 ATP5MF RNF13 TUBG1 PPP1R16A MAP6D1 SYT12 CHAC2 HSPG2 TRMU KIF3B DSG2 PGM1 SERPINA6 SKA2 PDIA5 PSMA7 ME2 RSRP1 MTA2 STAT4 UBE2QL1 UBA1 HHAT XPNPEP1 PPP1R9B BNC2 DENR ZNF649 C1QC LZIC PRORP ZSCAN2 TSPAN15 ADAMTS6 LRCH3 DTNA RAPSN SGCB TIA1 AUTS2 TTF2 EIF3H NUCB2 C1orf52 PPP1R21 ARHGAP10 ARPC5 TMEM260 CXCL14 KLHDC1 VWA5A CEP76 TLR2 BCL7B FOXN2 OSMR KLHDC3 NME7 RPL23A GNG2 USP35 ACAA2 UBE4B FGF7 SIRT4 TMED8 GSKIP MAPK11 FAM229B LMX1A TTC9C REEP5 TMED9 PLEKHH2 FANCL DNM1L LHFPL2 GOLGA7 UBE2J1 TNC RIMS3 LRP2 OGG1 CPEB2 CNKSR2 SNRPB CCDC39 UTP14A PDZD8 KDM1B GRIPAP1 PTPN12 BRD2 SYF2 EIF3M NCKAP5L ZC3H14 ZNF503 CCND3 DLG1 LPIN1 NPAS3 PPCDC LRTOMT NPC2 TRAP1 RBIS PGGHG IRF2 SBDS PCSK5 NNT SSH1 SHQ1 ANKFY1 FBXO32 ULK2 MRFAP1 ZNF358 EPB42 IFI27L2 PBX2 CPNE3 FOS FJX1 MRO C3orf80 MAP3K13 GUF1 THAP5 GDPD3 CD163 ATG13 ARHGAP12 TSPAN7 HCFC1R1 TNPO2 ZC3H7B RDX ARHGEF28 MMUT UBE3A PLD1 ARHGAP32 MTMR3 ESRRG L3MBTL4 GLA WAPL TAPT1 ZMAT2 GTPBP3 ATP11A UAP1L1 NDRG3 TP53 PIPOX MAMDC2 USP11 ALS2 MAPK12 AMPD3 ZSCAN5A LTAP1 OGT RARRES1 EFNB1 CACYBP ZBTB39 CAMK2N1 ALS2CL ALG5 ATL1

Column: Table_1.xlsx-table_S7-Unnamed_1; Table_1.xlsx-table_S7-Unnamed_2
Caption: Click here for additional data file
Genes (63): NUCB2 KHK LPIN1 LHFPL2 HSPG2 BNC2 PGM1 CAV2 AMPD3 NAB2 ATG13 OSMR RNF13 STAT4 FOS ZNF649 PDZD8 CXCL14 PCSK5 ZC3H7B DNM1L ALG5 EIF3H DLG1 PLD1 LUC7L3 SLC27A2 CPEB2 GNG2 PTPN12 REEP5 WAPL CD163 ATL1 PBX2 ANKFY1 DENR RDX PPCDC PHYH FOXN2 MAMDC2 IRF2 ULK2 MAPK11 PDIA5 ENSA CSRNP3 SLC26A1 PKP2 BCL7B SERPINA6 ATP5MF XPNPEP1 UBE3A TOR4A YBX3 RABEP1 KLHDC1 NNT DTNA ME2 AUTS2

Column: Table_1.xlsx-table_S9-Table_S9_All_pairwise_interactions_from_Findr_P2_P5_in_liver_at_a_10_FDR_threshold
Caption: Click here for additional data file
Genes (5): SLC26A1 TOR4A YBX3 NUCB2 CPEB2

Column: Table_1.xlsx-table_S9-Unnamed_1
Caption: Click here for additional data file
Genes (42): ITGB1 HADHB FOXN2 CYP2J2 USP47 NF2 THRAP3 IMMT APOA5 C5orf15 CCDC47 ETFDH MRPL35 PPP1R12A ARHGAP5 HYCC2 NBEAL1 UBE2E1 STX4 TRUB2 LIMS2 UGGT1 CPT1A AGL SH3BGRL2 GOLGA5 HSD17B4 ECPAS SEC13 MED13 STPG3 ABCB4 ERO1A HMGN3 ARPC2 SLC25A24 IWS1 DSN1 HSDL2 DGKQ RHOBTB3 HADHA

Column: Table_1.xlsx-table_S10-Table_S10_All_pairwise_interactions_from_Findr_P2_P5_in_subcutaneous_fat_at_a_10_FDR_threshold
Caption: Click here for additional data file
Genes (8): IRF2 PHYH ATG13 PDZD8 OSMR ATP5MF RNF13 PBX2

Column: Table_1.xlsx-table_S10-Unnamed_1
Caption: Click here for additional data file
Genes (446): CD59 SELL FERRY3 ANKRD49 ZNF624 CCDC137 TRIB2 RARS1 PARN THOC2 CMIP SEC22B RBPMS IFNGR1 YWHAQ CNEP1R1 ECPAS ZNF814 MED14 WBP1 BRK1 ATF2 RBM42 NDUFS3 ARL14EP TENM1 PPP1R26 DBP NPRL3 CENPO FMO4 DDX5 SMARCA1 SLC23A2 SUMO2 FAF1 ATAD1 EDEM2 CAMK1 SYNGAP1 NAA50 TRIP11 CLASP2 SLC18A2 RBM25 CRYZL1 TM9SF2 KMT5B BRWD1 PPP1R12A SNX7 NAA38 PTEN RPL10 SUPT20H UBQLN2 ZNF107 MTHFD1L GLO1 PPT2 RETREG1 CREBBP PPP1R11 AIF1 IPO4 LRP12 PHKA2 ERCC5 ZNF480 PHF20L1 TMEM161B ARID1A ERH SYPL1 TMF1 PRP4K HGSNAT ZNF708 DNAJC1 RFX2 BMAL2 AHI1 RAB11FIP2 PATL1 EPRS1 NUP35 RAB8B EBNA1BP2 CFDP1 CALR ITFG1 ACADVL HOXB7 CREG1 ZNF765 SEL1L RNF146 UBQLN1 PRKRIP1 HIF1AN HNRNPA0 PCGF6 DENND4A ERF C3orf18 TAOK3 ANXA11 LRRCC1 FUCA2 UBB GPATCH4 CRBN VPS33B HINT2 CEP250 EPN2 ASRGL1 DENND1A ZNF626 ZDHHC21 AIFM1 TUBE1 USP8 NOL9 PAF1 RABGGTB GTF2B VRK1 NARS2 CLIP1 PRPF38B LDB2 ASCC3 C5orf22 CASP3 MNS1 CMC1 KDELR1 PSMB9 ZNF329 ARHGAP1 ZNF594 ARL8B PES1 RSL1D1 ZFPL1 RB1CC1 IFITM1 HAUS2 UBE2D3 HPF1 DDX19B KXD1 CCDC171 TTC4 RBM14 MYO9A DENND10 NT5C3A SEMA6C PRNP NUBP1 MANF CDIPT SND1 RNF103 TUT7 GTF2F1 LIPA SF3B5 IWS1 RMND5A MLLT1 CCT3 NOTCH4 ARHGEF12 METTL13 TRA2A TNFRSF14 AARS1 ZHX1 FCHO2 CMTM6 POFUT4 PDZRN4 TMEM143 SIK3 KCTD6 ZEB1 ISCA1 CDC42SE1 SNRPD1 MIS18BP1 BLVRA SAFB2 MAPRE1 GRID1 ACBD6 NANS CDS2 MOSPD1 DNAJC15 RTCA HENMT1 HNRNPL ZNF43 DPF2 ZNF429 CCDC86 TMEM186 DNAJC2 ABCB7 PGK1 DAZAP2 ATP1B1 ZNF37A PTS RAB1B SEC62 PFDN2 CLN3 COL1A2 CYB5R1 ESCO1 SPAG7 SSR1 DDX59 JPH2 NOL12 SLC38A9 POLR2F RNF40 CEP126 SLC35F6 SUV39H1 TUFT1 GSK3A AAMP PRPS1 CKAP5 DHX8 COIL KIAA1671 ZNF197 CLDN15 SPNS2 RNF38 ZBTB7A NBN BACE1 SCAF4 TFCP2 UQCRC2 PLEKHA5 ID2 SLC25A40 PKP4 HM13 CEP295 HERPUD2 ZNF101 HNRNPK ZNF510 PDCL RNF167 ZMAT1 RETREG2 PCCB MECP2 DDB1 SUPT4H1 ANGEL1 MRTFB EIF3A ATP7B PITPNB AIMP1 RBBP6 UBL7 PORCN ZBTB5 KIAA2013 MYCT1 SRRT PIGV PSKH1 GOLGA7 RANBP10 MRPS5 CRTC2 DROSHA EIF3B ACP2 CARS1 SUMO1 MAPKAPK5 PCNP TBL2 BTBD7 VASH1 PPP6C ARPC5L DNPEP VARS1 NEMF NOL8 RNASEH2C ZNF507 CPNE8 PRPF6 SPATA31H1 HBS1L ZNF76 RAB6A B3GNT2 ARRDC1 TOB2 FAM53B PTBP2 GPR107 EGLN1 ARID4A NEK11 PIAS1 CBL TSN NPAT SCP2 AP3D1 ZKSCAN8 YARS1 CDV3 TNFSF12 MAPRE2 CEP162 PRIM1 PHYH SBNO1 ABITRAM SH2B3 WNK1 NEGR1 PRPF40A CTDP1 IKBIP TNKS2 MFAP3 HYI CAPZB PPIA POLDIP3 ZNF273 PSMD14 CCNH MCM3 KTN1 TARS1 KCMF1 GABARAP GUCY1B1 EIF3D RBFA SLC39A10 EEA1 DNAJC17 RNF5 UBE2B ZNF441 SIL1 LETM1 MCM3AP NOL10 ZNF506 THAP1 TMEM245 DAD1 TFB2M ESF1 ABCA3 UBE2E1 P3H1 PPM1G SNW1 TUBD1 DCAKD ETF1 TLE4 B4GALT3 RPRD1B SHQ1 LIN9 MTO1 PROSER1 NUMB CEP41 BET1 RFC1 HPCAL1 PSMC3 MANSC1 CSNK1E HAPSTR1 AMZ2 TK2 VMP1 TMEM109 CEP128 LSM14A DCTN1 ATP5MC2 CNOT7 ZNF655 GBE1 CCDC47 PMPCB SLA DDHD2 HSPA9 TMEM101 SMC4 PSENEN MBD6 ING3 ZNF260 TBX3 GNAS RPL29 KLHL15 PSMD9 TMEM138 CLMP TCEAL9 PSMA5 TMEM50A RPGRIP1L HSP90B1 CENPC MMADHC DMXL1 SLC9B2 SCAF11 DIMT1 RBM7 DPM2 TMCO4 TAF4

Column: Table_1.xlsx-table_S11-Unnamed_1
Caption: Click here for additional data file
Genes (17): KALRN DESI2 CUL4B TMEM98 ZNF639 DUSP16 NDUFB9 DLGAP4 MRPS30 BPNT2 FAM234A TMEM123 ARMC8 KHDRBS1 RB1 CCNI CYB5R1
